Gene lists read by software from the paper's tables and supplementary files (Rummagene). Names were converted to human gene symbols, whatever the organism studied; row order is not kept.

Genes (19): KRT8, SYNC, KRT1, KRT5, NEFH, NEFM, KRT33A, PRPH, KRT17, DES, KRT86, KRT18, VIM, KRT13, LMNB1, KRT85, KRT71, KRT19, KRT6A
Column: viruses-03-01015.nxml--Gene_Symbol
Caption: dramatic changes in transcription levels of numerous cellular genes, including those encoding IF proteins (**Table 3**)  Changes in expression levels of IF-encoding genes as reported in functional genomics analyses of infected human tissues and fibroblasts (HF)KRT1KRT5KRT6AKRT8KRT13KRT17KRT18KRT19KRT33AKRT71KRT85KRT86DESPRPHSYNCVIMNEF3NEFHLMNB1

Paper: PMC3185793
